Paper: PMC7200683
Source: Rummagene, which extracts columns of genes from supplementary tables. Genes are given as human symbols even where the study used another organism, and not in the table's order.

Column: 41467_2020_16067_MOESM9_ESM.xlsx-Supplementary_Data_6-Unnamed_4; 41467_2020_16067_MOESM8_ESM.xlsx-Supplementary_Data_5-Unnamed_4; 41467_2020_16067_MOESM12_ESM.xlsx-Supplementary_Data_5-Unnamed_4; 41467_2020_16067_MOESM12_ESM.xlsx-Supplementary_Data_6-Unnamed_4
Caption: KCPG variants was 47% (±9.2). The pathogenic variants included 53 frameshift indels (37 deletions, 1**6**)  Supplementary Data 6
Genes (54): ALK AR ATM ATR BAP1 BARD1 BMPR1A BRCA1 BRCA2 BRIP1 CDC73 CDH1 CHEK2 COL7A1 CREBBP DICER1 EGFR EP300 ERBB4 EXT2 FANCM FH GJB2 HMBS KIT LZTR1 MEN1 MPL MSH2 MSH6 NF1 NF2 NSD1 NTRK1 PALB2 PDGFRA PHOX2B PMS2 POLE PTCH1 PTPN11 RAD51C RAD51D RB1 RECQL RET SDHA SDHB SMARCA4 SUFU TP53 TSHR UROD WT1

Column: 41467_2020_16067_MOESM10_ESM.xlsx-Supplementary_Data_7-Unnamed_3; 41467_2020_16067_MOESM12_ESM.xlsx-Supplementary_Data_7-Unnamed_3
Caption: the P/LP KCPG variants. The average variant allele fraction in P/LP KCPG variants was 4**7**  Supplementary Data 7
Genes (30): ABCB11 BLM BUB1B CFTR DHCR7 DIS3L2 DOCK8 ERCC2 ERCC4 ERCC5 FANCA FANCC FANCD2 FANCE FANCF FANCG FANCI FANCL G6PC3 GBA1 HNF1A L2HGDH MUTYH NBN POLH PRF1 SERPINA1 SLC25A13 TGFBR2 WRN

Column: 41467_2020_16067_MOESM23_ESM.xlsx-Supplementary_Data_20-Unnamed_4
Caption: 4.2%, had the lowest number of individuals with druggable events (Fig. 5; Supplementary Data 19–**20**)  Supplementary Data 20
Genes (251): ABCA1 ABCB11 ABCC2 ABCC8 ABHD12 ACAT1 ACE ACVRL1 ADA ADK AGTR1 AKR1C1 ALDH2 ALDH5A1 ALDH7A1 ALK ALPG AMN APOA1 APOE AR ASL ASMT ASS1 ATF6 ATM BAAT BCHE BLM BMPR1A BMPR2 BRCA1 C4B C5 C8B CA12 CA4 CACNA1F CACNA1S CACNB2 CASQ2 CASR CAT CATSPER1 CBS CD3D CFH CFI CHAT CHEK2 CHRNE CHRNG CIB2 CILK1 CLCN2 CLCNKB COL3A1 CP CPN1 CPS1 CPT2 CREBBP CTPS1 CTSA CTSB CTSD CTSF CTSK CUBN CYBA CYBB CYP11B1 CYP17A1 CYP19A1 DAO DHCR7 DHODH DSP EGFR EIF2AK4 ENPP1 EPHA2 EPHB4 EPHX2 EPX ERBB3 ERBB4 ESRRB F11 F5 F7 F8 FBN2 FECH FGA FLT3 FXN GAA GABBR2 GABRA1 GABRG2 GBA1 GCGR GHR GLA GLDC GLRA1 GNAS GNMT GNRHR GPR17 GRIN3A GRM6 GSS HBA1 HBA2 HBB HDAC10 HEXA HEXB HLCS HOXA10 HSD3B2 HSPG2 ICAM1 IL11RA IL12B IL2RA IMPDH1 IMPG2 INS ITGA2B ITGB2 ITGB3 ITPR1 JAK3 JUP KCNA1 KCNA5 KCNE1 KCNH2 KCNQ1 KCNQ4 KIT KRT8 LATS1 LDLR LIPT1 LPL LRAT LRP1 LRP2 MAP3K20 MC1R MC4R MCCC1 MCCC2 MERTK MMAB MMACHC MMUT MPL MPO MTNR1B MTR MTRR MUSK MYLK MYO3A NCF2 NCF4 NDUFC2 NEIL1 NEU1 NPC1 NR0B1 NR1H4 NR2E3 NRP1 NRXN1 NTRK1 PAH PC PCCA PCCB PDE11A PDE6A PDE6B PDE6C PDE6G PDGFRA PLA2G6 PLA2G7 PNP POLE POLH POMC PROC PROS1 PSMB8 RB1 RBP4 RDH12 RDH5 RECQL REN RET RIPK4 RXRG RYR1 RYR2 SCN2A SCN3A SCN5A SCNN1A SCNN1G SERPINA1 SERPINA3 SERPINC1 SI SLC10A2 SLC12A1 SLC12A3 SLC12A6 SLC22A12 SLC22A5 SLC25A20 SLC5A1 SLC5A2 SLC6A5 SLCO1B3 SLCO2A1 SMPD1 SOD1 SRD5A3 STAT5B TACR3 TBXAS1 TDP1 TGFBR2 TP53 TPI1 TPO TSHR TUBB1 TUBB3 TYR VDR VKORC1 WRN XDH

Column: 41467_2020_16067_MOESM12_ESM.xlsx-Supplementary_Data_2-Supplementary_Data_2_List_of_known_cancer_predisposing_genes_KCPG; 41467_2020_16067_MOESM5_ESM.xlsx-Supplementary_Data_2-Supplementary_Data_2_List_of_known_cancer_predisposing_genes_KCPG
Caption: Beyond KCPG variants, we identified 1825 pathogenic and 8**9**  Supplementary Data 9
Genes (196): ABCB11 ALK ANKRD26 APC APOBEC3B AR ATM ATR AXIN2 BAP1 BARD1 BLM BMPR1A BRAF BRCA1 BRCA2 BRIP1 BTK BUB1B CASP10 CBL CDC73 CDH1 CDK4 CDKN1B CDKN1C CDKN2A CEBPA CFTR CHEK2 COL7A1 CREBBP CTR9 CXCR4 CYLD DDB2 DDX41 DHCR7 DICER1 DIS3L2 DKC1 DOCK8 DROSHA EGFR ELANE EP300 EPCAM ERBB4 ERCC1 ERCC2 ERCC3 ERCC4 ERCC5 ETV6 EXT1 EXT2 FAH FANCA FANCC FANCD2 FANCE FANCF FANCG FANCI FANCL FANCM FAS FASLG FAT1 FGFR2 FGFR3 FH FLCN FMR1 G6PC3 GATA2 GBA1 GJB2 GLI3 GNAS GPC3 HABP2 HAX1 HFE HMBS HNF1A HRAS ITK JMJD1C KDR KIT KLHDC8B KRAS L2HGDH LMO1 LZTR1 MAP2K1 MAP2K2 MAX MEN1 MET MITF MLH1 MPL MRE11 MSH2 MSH6 MTAP MUTYH NBN NDRG4 NF1 NF2 NHP2 NOP10 NPAT NRAS NSD1 NTHL1 NTRK1 PALB2 PAX5 PDGFRA PHOX2B PMS1 PMS2 POLD1 POLE POLH POT1 PRDM9 PRF1 PRKAR1A PRSS1 PTCH1 PTEN PTPN11 PTPN13 RAD51 RAD51C RAD51D RAF1 RB1 RBM8A RECQL RECQL4 REST RET RHBDF2 RIT1 RUNX1 SBDS SDHA SDHAF2 SDHB SDHC SDHD SERPINA1 SETBP1 SH2B3 SH2D1A SHOC2 SLC25A13 SLX4 SMAD4 SMARCA2 SMARCA4 SMARCB1 SMARCE1 SOS1 SPOP SPRTN SRP72 SRY STAT3 STK11 SUFU TERT TFAP2A TGFBR1 TGFBR2 TMEM127 TP53 TP63 TSC1 TSC2 TSHR UROD VHL WAS WRN WT1 XPA XPC XRCC2 XRCC3

Column: 41467_2020_16067_MOESM12_ESM.xlsx-Supplementary_Data_3-Unnamed_5; 41467_2020_16067_MOESM6_ESM.xlsx-Supplementary_Data_3-Unnamed_5
Caption: Beyond KCPG variants, we identified 1825 pathogenic and 8**9**  Supplementary Data 9
Genes (92): ABCA3 ABCC6 ACADS ACSF3 AGBL5 AGRN AIPL1 ALDOB ALG13 APOC3 AQP5 ATP8B1 BBS1 BBS12 BLOC1S3 BRCA2 C9 CAPN1 CD36 CD96 CDHR1 CDKAL1 CHD7 CIB2 CILK1 CLCN1 CLN8 CLPB CLRN1 CNGB1 COG8 DNAAF4 DOCK7 ELMOD3 EMC1 ERAP2 EYS FRAS1 G6PC1 GALT GJB2 GLRA1 GNRHR GPR68 IFIH1 ITGA8 IVD KLB LAMB2 LDLR LFNG LIFR LIPA LRAT LRBA MMACHC MYPN NBAS NDUFB9 NDUFS1 NEB NHLRC1 ODAD2 OGG1 OTOG P3H2 PCDH15 PCK2 PCSK9 PGM3 PHGDH PHYH PIEZO1 PLCE1 POLR3B RBBP8 RP1 SERAC1 SLC22A5 STRA6 SUCLG1 TDP1 TMLHE TMPRSS15 TNFRSF13B TNNT2 TP53 TPP1 TSHB USH2A VPS33B WFS1

Column: 41467_2020_16067_MOESM12_ESM.xlsx-Supplementary_Data_4-Unnamed_2; 41467_2020_16067_MOESM12_ESM.xlsx-Supplementary_Data_4-Unnamed_3; 41467_2020_16067_MOESM7_ESM.xlsx-Supplementary_Data_4-Unnamed_2; 41467_2020_16067_MOESM7_ESM.xlsx-Supplementary_Data_4-Unnamed_3
Caption: Beyond KCPG variants, we identified 1825 pathogenic and 8**9**  Supplementary Data 9
Genes (5): DDX10 NUTM2A SHROOM2 SUZ12 ZRSR2

Column: 41467_2020_16067_MOESM12_ESM.xlsx-Supplementary_Data_8-Unnamed_5; 41467_2020_16067_MOESM11_ESM.xlsx-Supplementary_Data_8-Unnamed_5
Caption: Beyond KCPG variants, we identified 1825 pathogenic and 8**9**  Supplementary Data 9
Genes (13): ALK BAP1 EP300 EXT2 FANCM HMBS LZTR1 NF1 NTRK1 RB1 RECQL TSHR UROD

Column: 41467_2020_16067_MOESM12_ESM.xlsx-Supplementary_Data_9-Unnamed_4
Caption: Beyond KCPG variants, we identified 1825 pathogenic and 8**9**  Supplementary Data 9
Genes (1168): A2ML1 AAAS AASS ABCA1 ABCA3 ABCA7 ABCB4 ABCB6 ABCC2 ABCC6 ABCC8 ABCG5 ABCG8 ABHD12 ACAD11 ACAD9 ACADS ACADVL ACAT1 ACE ACSF3 ACTN2 ACVRL1 ADA ADA2 ADAMTSL2 ADAMTSL4 ADGRA3 ADGRE2 ADGRG1 ADGRV1 ADK ADSL ADSS1 AFG2A AGA AGBL5 AGPAT2 AGRN AGTR1 AHCY AHI1 AIPL1 AIRE AKAP9 AKR1C1 ALDH18A1 ALDH2 ALDH4A1 ALDH5A1 ALDH6A1 ALDH7A1 ALDOB ALG1 ALG13 ALG6 ALPG ALPL ALX4 AMH AMHR2 AMMECR1 AMN AMPD1 AMT ANGPTL3 ANGPTL8 ANK1 ANO10 ANO3 ANO5 ANXA5 AP2S1 AP3B2 AP4E1 AP4M1 APOA1 APOA4 APOA5 APOC3 APOE AQP2 AQP5 ARFGEF2 ARID1A ARL11 ARL13B ARSB ASAH1 ASL ASMT ASNS ASPM ASS1 ATF6 ATG12 ATG7 ATN1 ATP13A2 ATP13A3 ATP2A1 ATP2A2 ATP6V0A2 ATP6V0A4 ATP6V1B1 ATP7B ATP8B1 ATPAF2 ATPSCKMT AUH AXIN1 B3GALNT2 B3GLCT B4GALNT1 B4GALT7 B9D1 BAAT BBS1 BBS10 BBS12 BBS2 BBS7 BCHE BCKDHA BCKDHB BEST1 BLOC1S3 BLOC1S6 BMP1 BMPR2 BPGM BRAT1 BRD9 BTD BUD23 C11orf21 C1orf167 C2 C4A C4B C5 C6 C7 C8B C9 C9orf72 CA12 CA4 CABP4 CACNA1F CACNA1S CACNB2 CAMSAP1 CANT1 CAPN1 CAPN3 CARD10 CARMIL2 CASQ2 CASR CAST CAT CATSPER1 CBS CC2D2A CCBE1 CCDC39 CCDC40 CCDC78 CCDC8 CCNO CD2AP CD320 CD36 CD3D CD40 CD96 CDAN1 CDC5L CDCA8 CDH15 CDH23 CDHR1 CDIN1 CDK10 CDK12 CDK5RAP2 CDKAL1 CDKN2B CDT1 CELSR1 CEP104 CEP152 CEP164 CEP290 CEP83 CERKL CFAP119 CFAP298 CFAP43 CFAP44 CFH CFHR3 CFI CHAT CHD1L CHD7 CHD8 CHRNE CHRNG CHST3 CHST6 CIAO3 CIB2 CILK1 CITED2 CLCN1 CLCN2 CLCN7 CLCNKB CLDN14 CLDN16 CLN3 CLN6 CLN8 CLPB CLRN1 CNGA1 CNGB1 CNGB3 CNTD1 CNTNAP1 CNTNAP2 COASY COG2 COG4 COG6 COG7 COG8 COL10A1 COL17A1 COL18A1 COL3A1 COL4A1 COL4A3 COL5A1 COL6A1 COLEC10 COLQ COQ2 COQ8A CORIN COX10 COX15 CP CPAP CPB1 CPLANE1 CPN1 CPS1 CPT2 CR1 CRACR2A CRB1 CRB2 CREB3L3 CRELD2 CRPPA CRX CSPP1 CSTA CSTB CTC1 CTDP1 CTNNA1 CTNS CTPS1 CTSA CTSB CTSD CTSF CTSK CTTNBP2 CUBN CWF19L1 CYB5R3 CYBA CYBB CYP11B1 CYP17A1 CYP19A1 CYP1B1 CYP21A2 CYP24A1 CYP26C1 CYP27A1 CYP27B1 CYP4F22 CYP4V2 CYP7B1 DAO DARS1 DARS2 DAW1 DBT DCAF13 DCC DCLRE1C DDHD1 DDHD2 DDX11 DENND5A DGKE DHODH DHX32 DIAPH1 DLD DLG3 DMP1 DNAAF1 DNAAF11 DNAAF4 DNAH11 DNAH5 DNAH8 DNAJC21 DNAJC5 DNMT3B DOCK6 DOCK7 DOK7 DONSON DPAGT1 DPY19L2 DPYS DRC2 DSC2 DSG2 DSG4 DSP DTNA DUOX2 DUOXA2 DYM DYNC1H1 DYNC2H1 DYNC2I1 DYNC2I2 EARS2 ECEL1 ECHS1 ECM1 EFL1 EIF2AK4 EIF2B2 EIF2B4 EIF4G1 ELAC2 ELMOD3 ELP1 ELP2 EMC1 EME2 EMG1 EML1 EMP2 ENO3 ENPP1 EPG5 EPHA2 EPHB4 EPHX2 EPPK1 EPRS1 EPX ERAL1 ERAP2 ERBB3 ERCC6 ERG28 ESRRB ETFA ETFDH ETFRF1 EVC EVC2 EXOSC3 EXOSC8 EYS F11 F5 F7 F8 FAM111A FAM161B FAM187A FAN1 FANCB FARS2 FBLIM1 FBN2 FBXO7 FDXR FECH FER1L6 FGA FGD4 FGF8 FIBP FIG4 FKBPL FKTN FLG FLNA FLNC FLT3 FLVCR2 FMO3 FOXC2 FOXRED1 FRAS1 FREM1 FTCD FXN FYB1 FZD6 G6PC1 GAA GABBR2 GABRA1 GABRG2 GALC GALNS GALNT12 GALT GAMT GAN GATA4 GBE1 GCDH GCGR GCKR GCNT2 GDF1 GEMIN2 GEN1 GFM1 GFRA1 GHR GJA8 GLA GLB1 GLDC GLDN GLE1 GLMN GLRA1 GLRX5 GLYCTK GMPPA GMPPB GNAS GNAT2 GNAT3 GNMT GNPTAB GNRH1 GNRHR GNS GOSR2 GPR152 GPR17 GPR179 GPR68 GRHPR GRIN3A GRM6 GSS GUCY2D GUSB HACE1 HADHA HADHB HARS2 HBA1 HBA2 HBB HDAC10 HEXA HEXB HGD HGSNAT HIBCH HLA-G HLCS HMCN1 HMGCL HMGCS2 HMOX1 HNRNPDL HOXA10 HPS1 HPS3 HPS4 HPS6 HPSE2 HSD17B3 HSD17B4 HSD3B2 HSPG2 HYAL1 IBA57 ICAM1 IDH3A IDH3B IDUA IFIH1 IFIT1 IFIT1B IFIT3 IFNGR1 IFNLR1 IFT122 IFT140 IFT172 IFT27 IFT43 IFT52 IFT54 IFT74 IFT80 IGF2BP2 IGHMBP2 IL11RA IL12B IL12RB1 IL17RD IL2RA IL7R ILDR1 IMP4 IMPDH1 IMPG1 IMPG2 INPP5E INPPL1 INS INTS14 INVS IQCB1 ITCH ITGA2B ITGA3 ITGA7 ITGA8 ITGB2 ITGB3 ITGB4 ITGB6 ITPR1 IVD JAGN1 JAK3 JAM3 JUP KCNA1 KCNA5 KCNAB1 KCNE1 KCNH2 KCNQ1 KCNQ4 KCNV2 KDM5B KERA KHK KIAA0586 KIAA0753 KIF1C KIF7 KIFBP KIZ KLB KMT2D KNL1 KPTN KRT3 KRT74 KRT8 KRT81 KYNU LAMA1 LAMA2 LAMA3 LAMB2 LAMB3 LAMC3 LARP7 LARS2 LATS1 LBR LDLR LDLRAP1 LEMD2 LFNG LGI1 LIFR LIG4 LIMS2 LIPA LIPC LIPN LIPT1 LMBRD1 LMF1 LMNA LOXHD1 LPL LRAT LRBA LRIG2 LRIG3 LRP1 LRP2 LRP5 LRSAM1 LTBP2 LTBP4 LXN LYST MAFA MAGI3 MAK MAN1B1 MAN2B1 MANBA MAP3K20 MARVELD2 MASP1 MAT1A MATR3 MBD4 MC1R MC4R MCCC1 MCCC2 MCM9 MCOLN1 MCPH1 MECP2 MED17 MEGF10 MERTK MFAP5 MFF MFN2 MFRP MIB1 MKRN3 MKS1 MLC1 MLYCD MMAB MMACHC MMP13 MMP20 MMUT MOCOS MOCS1 MOCS2 MPC1 MPI MPO MPZ MRAP2 MRE11 MRPL21 MSH3 MTNR1B MTO1 MTR MTRR MUSK MVK MYBPC3 MYH6 MYH7 MYH8 MYH9 MYL2 MYL3 MYLK MYO15A MYO3A MYO5B MYO7A MYPN NAGLU NARS2 NAXE NBAS NBEAL2 NCF2 NCF4 NDE1 NDUFA10 NDUFA12 NDUFA7 NDUFAF2 NDUFAF6 NDUFB9 NDUFC2 NDUFS1 NDUFS2 NDUFS4 NDUFV1 NEB NEBL NEIL1 NEK1 NEK8 NEU1 NHEJ1 NHLRC1 NIPAL4 NLRP7 NME8 NNT NOBOX NOTCH1 NOTCH3 NPC1 NPC2 NPHP1 NPHP3 NPHP4 NPHS1 NPHS2 NPRL3 NR0B1 NR0B2 NR1H4 NR2E3 NRP1 NRXN1 NUBPL NUP107 NUP93 OAT OCA2 ODAD1 ODAD2 ODAD4 OGG1 OPHN1 OPTN OR51B5 OR51Q1 ORC4 ORC6 OTOF OTOG OTOGL OXCT1 P3H1 P3H2 PADI3 PADI6 PAH PAPSS2 PARN PATL2 PC PCCA PCCB PCDH15 PCDH19 PCDH7 PCK2 PCNT PCSK9 PDE11A PDE6A PDE6B PDE6C PDE6G PDLIM3 PDSS1 PDYN PDZD7 PEPD PEX1 PEX10 PEX12 PEX2 PEX26 PEX3 PEX6 PEX7 PFKM PGAM2 PGAP1 PGBD3 PGM3 PHGDH PHKB PHYH PIBF1 PIDD1 PIEZO1 PIGG PIGN PIGO PIGV PIGW PINK1 PITX2 PJVK PKD2 PKHD1 PKLR PKP2 PKP4 PLA2G6 PLA2G7 PLCB4 PLCE1 PLEC PLOD2 PLPBP PMM2 PMVK PNKP PNP PNPLA6 PNPLA7 PNPO POC1B POGLUT1 POLG POLR1D POLR3A POLR3B POMC POMGNT1 POMK POMT1 POMT2 POP1 POR POU4F3 PPIB PPOX PPT1 PRCD PREPL PRG4 PRIMPOL PRKN PRKRA PROC PROKR2 PROM1 PROP1 PROS1 PRPF31 PRPH2 PRRC2C PRSS12 PRX PSAT1 PSMB8 PTPN12 PTPN22 PTPRO PTPRQ PTS PUS3 PYCR1 PYGL PYGM PYROXD1 RAD50 RAG1 RAG2 RAI1 RAPSN RARS1 RARS2 RAX2 RB1CC1 RBBP8 RBCK1 RBM48 RBP4 RCBTB1 RDH12 RDH5 RELN REN RETREG1 RFC1 RFT1 RFX5 RIPK4 RNASEL RNF168 RNF213 ROBO2 ROBO3 ROGDI ROM1 RP1 RPGRIP1 RPGRIP1L RPIA RRP8 RSPH1 RSPH3 RSPH9 RSPO1 RTEL1 RTTN RXRG RYR1 RYR2 SACS SAG SAMD9 SAMHD1 SARS2 SASH1 SBF1 SBF2 SCARB2 SCN2A SCN3A SCN5A SCNN1A SCNN1G SCO1 SEC23B SEC63 SERAC1 SERPINA3 SERPINC1 SETD2 SETX SGCA SGCG SGSH SH2B1 SH2D2A SHC1 SI SIAE SIX1 SKIC3 SLA SLC10A2 SLC12A1 SLC12A3 SLC12A6 SLC16A1 SLC17A5 SLC22A12 SLC22A5 SLC24A1 SLC24A5 SLC25A15 SLC25A20 SLC25A38 SLC25A46 SLC26A2 SLC26A3 SLC26A4 SLC26A8 SLC27A4 SLC2A9 SLC36A2 SLC37A4 SLC38A6 SLC38A8 SLC39A4 SLC39A5 SLC3A1 SLC4A11 SLC5A1 SLC5A2 SLC6A19 SLC6A5 SLC7A14 SLC7A9 SLCO1B3 SLCO2A1 SMAD6 SMAD7 SMARCAL1 SMG9 SMOC1 SMPD1 SNAP29 SNX17 SOD1 SOX9 SP110 SPAG1 SPAST SPATA16 SPATA22 SPG11 SPG7 SPINK1 SPINK5 SPP1 SPRY4 SPTA1 SPTBN2 SQSTM1 SRA1 SRD5A3 SREBF1 SSC4D STAG3 STAR STAT5B STN1 STOX1 STRA6 STRADA STRC STT3B STX19 STXBP2 SUCLG1 SUGCT SUMF1 SUN5 SURF1 SYNE1 SYNE2 SYNM TAB2 TACR3 TALDO1 TAP1 TARS2 TBC1D1 TBC1D20 TBC1D24 TBCD TBP TBX19 TBX20 TBXAS1 TCAP TCF12 TCIRG1 TCTN1 TCTN2 TDP1 TECTA TERF1 TEX12 TFR2 TG TGFB2 TGIF1 TGM1 TGM5 THAP8 THOC6 TJP2 TLR3 TMEM126B TMEM165 TMEM231 TMEM67 TMLHE TMPRSS15 TMPRSS3 TNFRSF13B TNNT2 TNPO3 TNXB TOR1A TOR1AIP1 TPO TPP1 TRAP1 TRAPPC9 TRDN TREX1 TRIM32 TRIM54 TRIOBP TRIP11 TRIP13 TRIP4 TRMT10A TRMT10C TRNT1 TRPC6 TRPM1 TRPM4 TRUB2 TSEN2 TSEN54 TSFM TSHB TTC21B TTC7A TTI2 TTLL5 TTN TTPA TUBB1 TUBB3 TULP1 TWNK TXNDC15 TXNDC17 TYMP TYR UBE2D3 UBR1 UNC13D UNC80 UROS USH1C USH2A USP9X VARS2 VCL VDR VKORC1 VMAC VPS13B VPS33B VPS45 VPS53 VSIR VWF WDR11 WDR19 WDR35 WDR36 WDR5 WDR62 WDR72 WFS1 WHRN WNK4 WNT10A WWOX XDH XIRP2 XRCC4 XYLT2 YARS1 YARS2 ZFYVE26 ZMPSTE24 ZNF469 ZNF513 ZNHIT3 ZP1 ZP3

Column: 41467_2020_16067_MOESM22_ESM.xlsx-Supplementary_Data_19-Supplementary_Data_19_Druggable_genome_and_their_related_drugs_info_in_both_KCPG_and_candidate_gene_groups_Related_to_Figure_5
Caption: immunomodulating-related compounds. The P/LP genetic alteration of these patients was located on 73 genes, **19**  Supplementary Data 19
Genes (249): ABCA1 ABCB11 ABCC2 ABCC8 ABHD12 ACAT1 ACE ACVRL1 ADA ADK AGTR1 AKR1C1 ALDH2 ALDH5A1 ALDH7A1 ALK ALPG AMN APOA1 APOE AR ASL ASMT ASS1 ATF6 ATM BAAT BCHE BLM BMPR1A BMPR2 BRCA1 C4B C5 C8B CA12 CA4 CACNA1F CACNA1S CACNB2 CASQ2 CASR CAT CATSPER1 CBS CD3D CFH CFI CHAT CHEK2 CHRNE CHRNG CIB2 CILK1 CLCN2 CLCNKB COL3A1 CP CPN1 CPS1 CPT2 CREBBP CTPS1 CTSA CTSB CTSD CTSF CTSK CUBN CYBA CYBB CYP11B1 CYP17A1 CYP19A1 DAO DHCR7 DHODH DSP EGFR EIF2AK4 ENPP1 EPHA2 EPHB4 EPHX2 EPX ERBB3 ERBB4 ESRRB F11 F5 F7 F8 FBN2 FECH FGA FLT3 FXN GAA GABBR2 GABRA1 GABRG2 GBA1 GCGR GHR GLA GLDC GLRA1 GNAS GNMT GNRHR GPR17 GRIN3A GRM6 GSS HBA1 HBA2 HBB HDAC10 HEXA HEXB HLCS HOXA10 HSPG2 ICAM1 IL11RA IL12B IL2RA IMPDH1 IMPG2 INS ITGA2B ITGB2 ITGB3 ITPR1 JAK3 JUP KCNA1 KCNA5 KCNE1 KCNH2 KCNQ1 KCNQ4 KIT KRT8 LATS1 LDLR LIPT1 LPL LRAT LRP1 LRP2 MAP3K20 MC1R MC4R MCCC1 MCCC2 MERTK MMAB MMACHC MMUT MPL MPO MTNR1B MTR MTRR MUSK MYLK MYO3A NCF2 NCF4 NDUFC2 NEIL1 NEU1 NPC1 NR0B1 NR1H4 NR2E3 NRP1 NRXN1 NTRK1 PAH PC PCCA PCCB PDE11A PDE6A PDE6B PDE6C PDE6G PDGFRA PLA2G6 PLA2G7 PNP POLE POLH POMC PROC PROS1 PSMB8 RB1 RBP4 RDH12 RDH5 RECQL REN RET RIPK4 RXRG RYR1 RYR2 SCN2A SCN3A SCN5A SCNN1A SCNN1G SERPINA1 SERPINA3 SERPINC1 SI SLC10A2 SLC12A1 SLC12A3 SLC22A12 SLC22A5 SLC25A20 SLC5A1 SLC5A2 SLC6A5 SLCO1B3 SLCO2A1 SMPD1 SOD1 SRD5A3 STAT5B TACR3 TBXAS1 TDP1 TGFBR2 TP53 TPI1 TPO TSHR TUBB1 TUBB3 TYR VDR VKORC1 WRN XDH

Column: 41467_2020_16067_MOESM15_ESM.xlsx-Supplementary_Data_12-Supplementary_Data_12_Variant_allele_frequency_comparison_between_C-AYA_patients_with_solid_tumors_and_non-TCGA_ExAC_dataset
Caption: in our C-AYA dataset compared to that in the non-TCGA ExAC dataset (Supplementary Data **12**)  Supplementary Data 12
Genes (590): AAAS AASS ABCA1 ABCA3 ABCA7 ABCB11 ABCB4 ABCC2 ABCC6 ABCC8 ABCG5 ABCG8 ACADS ACADVL ACE ACSF3 ACVRL1 ADA ADA2 ADGRG1 ADGRV1 ADK ADSL AGBL5 AGRN AIRE AKAP9 AKR1C1 ALDH5A1 ALDH6A1 ALDH7A1 ALDOB ALG6 ALK ALPG ALPL AMH AMPD1 AMT ANO10 ANO5 AP4M1 APOA1 APOE AQP2 AR ARFGEF2 ARL11 ASMT ASNS ASPM ASS1 ATM ATN1 ATP13A2 ATP6V0A2 ATP6V0A4 ATP7B ATP8B1 AXIN1 B3GALNT2 B3GLCT B4GALNT1 B4GALT7 B9D1 BBS1 BBS12 BBS2 BCHE BCKDHB BEST1 BLM BLOC1S3 BRAT1 BRCA1 BRCA2 BTD BUB1B C2 C6 C7 C9 CA12 CABP4 CACNB2 CANT1 CAPN3 CASQ2 CAT CC2D2A CCBE1 CCDC39 CCDC78 CD36 CD96 CDH1 CDH15 CDH23 CDHR1 CDK5RAP2 CELSR1 CEP104 CEP164 CEP290 CEP83 CERKL CFAP298 CFAP44 CFI CHD1L CHD7 CHEK2 CHRNE CHST3 CIB2 CITED2 CLCN1 CLCN2 CLCNKB CLRN1 CNGA1 CNGB1 CNGB3 CNTNAP1 CNTNAP2 COL17A1 COL18A1 COL4A3 COL7A1 COQ8A COX10 COX15 CPAP CPB1 CPLANE1 CPN1 CPS1 CPT2 CRB1 CREBBP CSPP1 CTSB CYP11B1 CYP19A1 CYP1B1 CYP21A2 CYP4V2 CYP7B1 DARS1 DARS2 DBT DDHD2 DDX11 DENND5A DHODH DIAPH1 DICER1 DNAH11 DNAH5 DNAH8 DOCK6 DOCK7 DOCK8 DOK7 DONSON DPAGT1 DSC2 DUOX2 DYM DYNC2H1 EARS2 ECHS1 EFL1 EIF2B2 ELAC2 ELP1 ENO3 EPG5 EPPK1 EPX ERCC2 ERCC4 ERCC5 ERCC6 ESRRB ETFA EVC EYS F11 F7 F8 FAN1 FANCA FANCC FANCD2 FANCE FANCF FANCG FANCI FANCM FBN2 FDXR FER1L6 FIG4 FKBPL FLG FLNC FMO3 FRAS1 FREM1 FTCD G6PC1 GAA GALC GALNS GALNT12 GALT GATA4 GBA1 GBE1 GCDH GCKR GCNT2 GFM1 GHR GJB2 GLA GLB1 GLDC GLRA1 GNAT2 GNPTAB GNRHR GPR68 GRHPR GRM6 GSS GUCY2D GUSB HADHA HADHB HBB HEXA HEXB HGD HMBS HMOX1 HNF1A HPS3 HPS4 HSD17B3 HSD17B4 HSD3B2 HSPG2 IDUA IFIH1 IFT122 IFT172 IFT27 IFT74 IGF2BP2 IGHMBP2 IL12RB1 IL7R IMPG2 INPP5E INPPL1 INTS14 INVS IQCB1 ITGA2B ITGB2 ITGB3 ITGB4 ITGB6 ITPR1 IVD JAGN1 JAK3 JUP KCNAB1 KCNV2 KHK KIAA0586 KIF1C KIF7 KIFBP KIT KIZ KPTN KRT74 L2HGDH LAMA1 LAMA2 LAMA3 LAMB2 LAMB3 LARS2 LDLR LDLRAP1 LFNG LGI1 LIG4 LIPA LIPC LMBRD1 LMNA LOXHD1 LPL LRBA LRP2 LTBP2 LTBP4 LXN LYST LZTR1 MAN2B1 MANBA MAP3K20 MAT1A MATR3 MC1R MC4R MCCC1 MCCC2 MCM9 MCPH1 MEGF10 MEN1 MERTK MFF MFN2 MFRP MIB1 MMACHC MMP13 MMP20 MMUT MOCOS MOCS1 MPL MPO MPZ MRE11 MSH3 MSH6 MTNR1B MUTYH MYBPC3 MYH7 MYL2 MYO15A MYO3A MYO5B MYO7A MYPN NAGLU NARS2 NBAS NBEAL2 NCF4 NDUFA10 NDUFAF6 NDUFB9 NDUFS1 NDUFS2 NDUFV1 NEB NEK8 NEU1 NF1 NHEJ1 NHLRC1 NIPAL4 NLRP7 NOBOX NOTCH1 NPC1 NPHP3 NPHP4 NPHS1 NPHS2 NR2E3 NRXN1 NTRK1 NUP107 OAT OCA2 ODAD4 OGG1 ORC4 ORC6 OTOF OTOG P3H1 P3H2 PADI3 PADI6 PAH PALB2 PATL2 PCDH15 PCK2 PDE6A PDE6B PDE6C PDE6G PEPD PEX1 PEX12 PEX2 PEX26 PEX6 PEX7 PGAP1 PGM3 PHGDH PHKB PHYH PIEZO1 PIGN PINK1 PJVK PKHD1 PKLR PKP4 PLA2G6 PLCE1 PLEC PMM2 PMS2 PMVK PNKP PNPLA6 POLE POLG POLH POLR3A POLR3B POMGNT1 POMT1 POMT2 POR POU4F3 PPT1 PRF1 PRG4 PRKN PRKRA PROKR2 PROM1 PROP1 PRSS12 PRX PSMB8 PTPN11 PTPN22 PTPRQ PTS PUS3 PYGL PYGM PYROXD1 RAD50 RAG1 RAI1 RAPSN RARS2 RB1 RBBP8 RDH12 RECQL RNF168 ROBO2 ROM1 RP1 RPGRIP1 RPGRIP1L RSPH1 RTEL1 RTTN RYR1 RYR2 SACS SAMD9 SASH1 SBF2 SCN5A SDHA SEC23B SEC63 SERAC1 SERPINA1 SERPINC1 SGCA SGCG SGSH SH2B1 SI SIAE SIX1 SLC10A2 SLC12A3 SLC12A6 SLC16A1 SLC17A5 SLC22A12 SLC22A5 SLC25A13 SLC26A2 SLC26A3 SLC26A4 SLC26A8 SLC37A4 SLC3A1 SLC4A11 SLC5A2 SLC6A19 SLC6A5 SLC7A9 SLCO2A1 SMAD7 SMARCA4 SMARCAL1 SPATA16 SPATA22 SPG11 SPG7 SPP1 SPTA1 STAR STN1 STRA6 SUGCT SUMF1 SURF1 SYNE1 SYNE2 TBCD TBP TBX20 TCTN1 TCTN2 TECTA TG TGIF1 TGM1 TGM5 THAP8 TMEM126B TMEM231 TMEM67 TMPRSS15 TMPRSS3 TNFRSF13B TP53 TPO TPP1 TRDN TREX1 TRIOBP TRIP11 TRPM1 TTC21B TTLL5 TTN TTPA TULP1 TWNK TYMP TYR UBE2D3 UNC13D USH1C USH2A USP9X VARS2 VKORC1 VPS13B VWF WDR35 WDR36 WDR62 WFS1 WHRN WNK4 WNT10A WRN WT1 YARS2

Column: 41467_2020_Article_16067.nxml--Candidate_genes
Caption: demonstrated an interesting signature of germline P/LP variants in our candidate gene group (Fig. **3**)  Ten examples of candidate genes and their associations with cancerSMAD7PRKNTYRGHRSAMD9TMPRSS3SMARCAL1ABCB4MCPH1MERTK
Genes (10): ABCB4 GHR MCPH1 MERTK PRKN SAMD9 SMAD7 SMARCAL1 TMPRSS3 TYR

Column: 41467_2020_16067_MOESM19_ESM.xlsx-Supplementary_Data_16-Unnamed_1
Caption: (2) tumors had the least number of those variants (Supplementary Fig. 7; Supplementary Data **16**)  Supplementary Data 16
Genes (59): ARID1A CCBE1 CCDC39 CCDC40 CD96 CEP290 CHD7 CHST3 CITED2 COL3A1 CREBBP DDX11 DHCR7 DIS3L2 DNAAF4 DYNC2I1 EP300 EVC EVC2 FBN2 FIG4 FKTN FLNA FOXC2 GATA4 GDF1 KIF7 KMT2D LRP2 LRP5 MKS1 MYH6 MYH7 NEK1 NF1 NOTCH1 NPHP3 NRXN1 NSD1 ODAD1 PEX1 PEX10 PEX12 PEX2 PEX26 PHGDH PKD2 PTPN11 RAI1 SKIC3 SMARCA4 SOX9 STRA6 TAB2 TBC1D24 TBX20 TGFBR2 UBR1 ZMPSTE24

Column: 41467_2020_16067_MOESM14_ESM.xlsx-Supplementary_Data_11-Unnamed_1
Caption: Beyond KCPG variants, we identified 1825 pathogenic and 896 likely pathogenic variants in **11**  Supplementary Data 11
Genes (1245): A2ML1 AAAS AASS ABCA1 ABCA3 ABCA7 ABCB11 ABCB4 ABCB6 ABCC2 ABCC6 ABCC8 ABCG5 ABCG8 ABHD12 ACAD11 ACAD9 ACADS ACADVL ACAT1 ACE ACSF3 ACTN2 ACVRL1 ADA ADA2 ADAMTSL2 ADAMTSL4 ADGRA3 ADGRE2 ADGRG1 ADGRV1 ADK ADSL ADSS1 AFG2A AGA AGBL5 AGPAT2 AGRN AGTR1 AHCY AHI1 AIPL1 AIRE AKAP9 ALDH18A1 ALDH2 ALDH4A1 ALDH5A1 ALDH6A1 ALDH7A1 ALDOB ALG1 ALG13 ALG6 ALK ALPG ALPL ALX4 AMH AMHR2 AMMECR1 AMN AMPD1 AMT ANGPTL3 ANGPTL8 ANK1 ANO10 ANO3 ANO5 ANXA5 AP2S1 AP3B2 AP4E1 AP4M1 APOA1 APOA4 APOA5 APOC3 APOE AQP2 AQP5 AR ARFGEF2 ARID1A ARL11 ARL13B ARSB ASAH1 ASL ASMT ASNS ASPM ASS1 ATF6 ATG12 ATG7 ATM ATN1 ATP13A2 ATP13A3 ATP2A1 ATP2A2 ATP6V0A2 ATP6V0A4 ATP6V1B1 ATP7B ATP8B1 ATPAF2 ATPSCKMT ATR AUH AXIN1 B3GALNT2 B3GLCT B4GALNT1 B4GALT7 B9D1 BAAT BAP1 BARD1 BBS1 BBS10 BBS12 BBS2 BBS7 BCHE BCKDHA BCKDHB BEST1 BLM BLOC1S3 BLOC1S6 BMP1 BMPR1A BMPR2 BPGM BRAT1 BRCA1 BRCA2 BRD9 BRIP1 BTD BUB1B BUD23 C11orf21 C1orf167 C2 C5 C6 C7 C8B C9 C9orf72 CA12 CA4 CABP4 CACNA1F CACNA1S CACNB2 CAMSAP1 CANT1 CAPN1 CAPN3 CARD10 CARMIL2 CASQ2 CASR CAST CAT CATSPER1 CC2D2A CCBE1 CCDC39 CCDC40 CCDC78 CCDC8 CCNO CD2AP CD320 CD36 CD3D CD40 CD96 CDAN1 CDC5L CDC73 CDCA8 CDH1 CDH15 CDH23 CDHR1 CDIN1 CDK10 CDK12 CDK5RAP2 CDKAL1 CDKN2B CDT1 CELSR1 CEP104 CEP152 CEP164 CEP290 CEP83 CERKL CFAP119 CFAP298 CFAP43 CFAP44 CFH CFHR3 CFI CHAT CHD1L CHD7 CHD8 CHEK2 CHRNE CHRNG CHST3 CHST6 CIAO3 CIB2 CILK1 CITED2 CLCN1 CLCN2 CLCN7 CLCNKB CLDN14 CLDN16 CLN3 CLN6 CLN8 CLPB CLRN1 CNGA1 CNGB1 CNGB3 CNTD1 CNTNAP1 CNTNAP2 COASY COG2 COG4 COG6 COG7 COG8 COL10A1 COL17A1 COL18A1 COL3A1 COL4A1 COL4A3 COL5A1 COL6A1 COL7A1 COLEC10 COLQ COQ2 COQ8A CORIN COX10 COX15 CP CPAP CPB1 CPLANE1 CPN1 CPS1 CPT2 CR1 CRACR2A CRB1 CRB2 CREB3L3 CREBBP CRELD2 CRPPA CRX CSPP1 CSTA CSTB CTC1 CTDP1 CTNNA1 CTNS CTPS1 CTSA CTSB CTSD CTSF CTSK CTTNBP2 CUBN CWF19L1 CYB5R3 CYBA CYBB CYP11B1 CYP17A1 CYP19A1 CYP1B1 CYP21A2 CYP24A1 CYP26C1 CYP27A1 CYP27B1 CYP4F22 CYP4V2 CYP7B1 DAO DARS1 DARS2 DAW1 DBT DCAF13 DCC DCLRE1C DDHD1 DDHD2 DDX11 DENND5A DGKE DHCR7 DHODH DHX32 DIAPH1 DICER1 DIS3L2 DLD DLG3 DMP1 DNAAF1 DNAAF11 DNAAF4 DNAH11 DNAH5 DNAH8 DNAJC21 DNAJC5 DNMT3B DOCK6 DOCK7 DOCK8 DOK7 DONSON DPAGT1 DPY19L2 DPYS DRC2 DSC2 DSG2 DSG4 DSP DTNA DUOX2 DUOXA2 DYM DYNC1H1 DYNC2H1 DYNC2I1 DYNC2I2 EARS2 ECEL1 ECHS1 ECM1 EFL1 EGFR EIF2AK4 EIF2B2 EIF2B4 EIF4G1 ELAC2 ELMOD3 ELP1 ELP2 EMC1 EME2 EMG1 EML1 EMP2 ENO3 ENPP1 EP300 EPG5 EPHA2 EPHB4 EPHX2 EPPK1 EPRS1 EPX ERAL1 ERAP2 ERBB3 ERBB4 ERCC2 ERCC4 ERCC5 ERCC6 ERG28 ESRRB ETFA ETFDH ETFRF1 EVC EVC2 EXOSC3 EXOSC8 EXT2 EYS F11 F5 F7 F8 FAM111A FAM161B FAM187A FAN1 FANCA FANCB FANCC FANCD2 FANCE FANCF FANCG FANCI FANCL FANCM FARS2 FBLIM1 FBN2 FBXO7 FDXR FECH FER1L6 FGA FGD4 FGF8 FH FIBP FIG4 FKBPL FKTN FLG FLNA FLNC FLT3 FLVCR2 FMO3 FOXC2 FOXRED1 FRAS1 FREM1 FTCD FXN FYB1 FZD6 G6PC1 G6PC3 GAA GABBR2 GABRA1 GABRG2 GALC GALNS GALNT12 GALT GAMT GAN GATA4 GBA1 GBE1 GCDH GCGR GCKR GCNT2 GDF1 GEMIN2 GEN1 GFM1 GFRA1 GHR GJA8 GJB2 GLA GLB1 GLDC GLDN GLE1 GLMN GLRA1 GLRX5 GLYCTK GMPPA GMPPB GNAS GNAT2 GNAT3 GNMT GNPTAB GNRH1 GNRHR GNS GOSR2 GPR152 GPR17 GPR179 GPR68 GRHPR GRIN3A GRM6 GSS GUCY2D GUSB HACE1 HADHA HADHB HARS2 HBB HDAC10 HEXA HEXB HGD HGSNAT HIBCH HLA-G HLCS HMBS HMCN1 HMGCL HMGCS2 HMOX1 HNF1A HNRNPDL HOXA10 HPS1 HPS3 HPS4 HPS6 HPSE2 HSD17B3 HSD17B4 HSD3B2 HSPG2 HYAL1 IBA57 ICAM1 IDH3A IDH3B IDUA IFIH1 IFIT1 IFIT1B IFIT3 IFNGR1 IFNLR1 IFT122 IFT140 IFT172 IFT27 IFT43 IFT52 IFT54 IFT74 IFT80 IGF2BP2 IGHMBP2 IL11RA IL12B IL12RB1 IL17RD IL2RA IL7R ILDR1 IMP4 IMPDH1 IMPG1 IMPG2 INPP5E INPPL1 INS INTS14 INVS IQCB1 ITCH ITGA2B ITGA3 ITGA7 ITGA8 ITGB2 ITGB3 ITGB4 ITGB6 ITPR1 IVD JAGN1 JAK3 JAM3 JUP KCNA1 KCNA5 KCNAB1 KCNE1 KCNH2 KCNQ1 KCNQ4 KCNV2 KDM5B KERA KHK KIAA0586 KIAA0753 KIF1C KIF7 KIFBP KIT KIZ KLB KMT2D KNL1 KPTN KRT3 KRT74 KRT8 KRT81 KYNU L2HGDH LAMA1 LAMA2 LAMA3 LAMB2 LAMB3 LAMC3 LARP7 LARS2 LATS1 LBR LDLR LDLRAP1 LEMD2 LFNG LGI1 LIFR LIG4 LIMS2 LIPA LIPC LIPN LIPT1 LMBRD1 LMF1 LMNA LOXHD1 LPL LRAT LRBA LRIG2 LRIG3 LRP1 LRP2 LRP5 LRSAM1 LTBP2 LTBP4 LXN LYST LZTR1 MAFA MAGI3 MAK MAN1B1 MAN2B1 MANBA MAP3K20 MARVELD2 MASP1 MAT1A MATR3 MBD4 MC1R MC4R MCCC1 MCCC2 MCM9 MCOLN1 MCPH1 MECP2 MED17 MEGF10 MEN1 MERTK MFAP5 MFF MFN2 MFRP MIB1 MKRN3 MKS1 MLC1 MLYCD MMAB MMACHC MMP13 MMP20 MMUT MOCOS MOCS1 MOCS2 MPC1 MPI MPL MPO MPZ MRAP2 MRE11 MRPL21 MSH2 MSH3 MSH6 MTNR1B MTO1 MTR MTRR MUSK MUTYH MVK MYBPC3 MYH6 MYH7 MYH8 MYH9 MYL2 MYL3 MYLK MYO15A MYO3A MYO5B MYO7A MYPN NAGLU NARS2 NAXE NBAS NBEAL2 NBN NCF2 NCF4 NDE1 NDUFA10 NDUFA12 NDUFA7 NDUFAF2 NDUFAF6 NDUFB9 NDUFC2 NDUFS1 NDUFS2 NDUFS4 NDUFV1 NEB NEBL NEIL1 NEK1 NEK8 NEU1 NF1 NF2 NHEJ1 NHLRC1 NIPAL4 NLRP7 NME8 NNT NOBOX NOTCH1 NOTCH3 NPC1 NPC2 NPHP1 NPHP3 NPHP4 NPHS1 NPHS2 NPRL3 NR0B1 NR0B2 NR1H4 NR2E3 NRP1 NRXN1 NSD1 NTRK1 NUBPL NUP107 NUP93 OAT OCA2 ODAD1 ODAD2 ODAD4 OGG1 OPHN1 OPTN OR51B5 OR51Q1 ORC4 ORC6 OTOF OTOG OTOGL OXCT1 P3H1 P3H2 PADI3 PADI6 PAH PALB2 PAPSS2 PARN PATL2 PC PCCA PCCB PCDH15 PCDH19 PCDH7 PCK2 PCNT PCSK9 PDE11A PDE6A PDE6B PDE6C PDE6G PDGFRA PDLIM3 PDSS1 PDYN PDZD7 PEPD PEX1 PEX10 PEX12 PEX2 PEX26 PEX3 PEX6 PEX7 PFKM PGAM2 PGAP1 PGBD3 PGM3 PHGDH PHKB PHOX2B PHYH PIBF1 PIDD1 PIEZO1 PIGG PIGN PIGO PIGV PIGW PINK1 PITX2 PJVK PKD2 PKHD1 PKLR PKP2 PKP4 PLA2G6 PLA2G7 PLCB4 PLCE1 PLEC PLOD2 PLPBP PMM2 PMS2 PMVK PNKP PNP PNPLA6 PNPLA7 PNPO POC1B POGLUT1 POLE POLG POLH POLR1D POLR3A POLR3B POMC POMGNT1 POMK POMT1 POMT2 POP1 POR POU4F3 PPIB PPOX PPT1 PRCD PREPL PRF1 PRG4 PRIMPOL PRKN PRKRA PROC PROKR2 PROM1 PROP1 PROS1 PRPF31 PRPH2 PRRC2C PRSS12 PRX PSAT1 PSMB8 PTCH1 PTPN11 PTPN12 PTPN22 PTPRO PTPRQ PTS PUS3 PYCR1 PYGL PYGM PYROXD1 RAD50 RAD51C RAD51D RAG1 RAG2 RAI1 RAPSN RARS1 RARS2 RAX2 RB1 RB1CC1 RBBP8 RBCK1 RBM48 RBP4 RCBTB1 RDH12 RDH5 RECQL RELN REN RET RETREG1 RFC1 RFT1 RFX5 RIPK4 RNASEL RNF168 RNF213 ROBO2 ROBO3 ROGDI ROM1 RP1 RPGRIP1 RPGRIP1L RPIA RRP8 RSPH1 RSPH3 RSPH9 RSPO1 RTEL1 RTTN RXRG RYR1 RYR2 SACS SAG SAMD9 SAMHD1 SARS2 SASH1 SBF1 SBF2 SCARB2 SCN2A SCN3A SCN5A SCNN1A SCNN1G SCO1 SDHA SDHB SEC23B SEC63 SERAC1 SERPINA1 SERPINA3 SERPINC1 SETD2 SETX SGCA SGCG SGSH SH2B1 SH2D2A SHC1 SI SIAE SIX1 SKIC3 SLA SLC10A2 SLC12A1 SLC12A3 SLC12A6 SLC16A1 SLC17A5 SLC22A12 SLC22A5 SLC24A1 SLC24A5 SLC25A13 SLC25A15 SLC25A20 SLC25A38 SLC25A46 SLC26A2 SLC26A3 SLC26A4 SLC26A8 SLC27A4 SLC2A9 SLC36A2 SLC37A4 SLC38A6 SLC38A8 SLC39A4 SLC39A5 SLC3A1 SLC4A11 SLC5A1 SLC5A2 SLC6A19 SLC6A5 SLC7A14 SLC7A9 SLCO1B3 SLCO2A1 SMAD6 SMAD7 SMARCA4 SMARCAL1 SMG9 SMOC1 SMPD1 SNAP29 SNX17 SOD1 SOX9 SP110 SPAG1 SPAST SPATA16 SPATA22 SPG11 SPG7 SPINK1 SPINK5 SPP1 SPRY4 SPTA1 SPTBN2 SQSTM1 SRA1 SRD5A3 SREBF1 SSC4D STAG3 STAR STAT5B STN1 STOX1 STRA6 STRADA STRC STT3B STX19 STXBP2 SUCLG1 SUFU SUGCT SUMF1 SUN5 SURF1 SYNE1 SYNE2 SYNM TAB2 TACR3 TALDO1 TAP1 TARS2 TBC1D1 TBC1D20 TBC1D24 TBCD TBP TBX19 TBX20 TBXAS1 TCAP TCF12 TCIRG1 TCTN1 TCTN2 TDP1 TECTA TERF1 TEX12 TFR2 TG TGFB2 TGFBR2 TGIF1 TGM1 TGM5 THAP8 THOC6 TJP2 TLR3 TMEM126B TMEM165 TMEM231 TMEM67 TMLHE TMPRSS15 TMPRSS3 TNFRSF13B TNNT2 TNPO3 TNXB TOR1A TOR1AIP1 TP53 TPO TPP1 TRAP1 TRAPPC9 TRDN TREX1 TRIM32 TRIM54 TRIOBP TRIP11 TRIP13 TRIP4 TRMT10A TRMT10C TRNT1 TRPC6 TRPM1 TRPM4 TRUB2 TSEN2 TSEN54 TSFM TSHB TSHR TTC21B TTC7A TTI2 TTLL5 TTN TTPA TUBB1 TUBB3 TULP1 TWNK TXNDC15 TXNDC17 TYMP TYR UBE2D3 UBR1 UNC13D UNC80 UROD UROS USH1C USH2A USP9X VARS2 VCL VDR VKORC1 VMAC VPS13B VPS33B VPS45 VPS53 VSIR VWF WDR11 WDR19 WDR35 WDR36 WDR5 WDR62 WDR72 WFS1 WHRN WNK4 WNT10A WRN WT1 WWOX XDH XIRP2 XRCC4 XYLT2 YARS1 YARS2 ZFYVE26 ZMPSTE24 ZNF469 ZNF513 ZNHIT3 ZP1 ZP3
